Paper: PMC8953621
Source: Rummagene, which extracts columns of genes from supplementary tables. Genes are given as human symbols even where the study used another organism, and not in the table's order.

Column: mmc1.xlsx-Supplementary_table_3-Regulator
Caption: Supplemental Tables S1–S3
Genes (7): ANGPTL3 ANGPTL4 ANGPTL8 APOA5 APOC1 APOC2 APOC3
